Paper: PMC12840621
Gene lists read by software from the paper's tables and supplementary files (Rummagene). Names were converted to human gene symbols, whatever the organism studied; row order is not kept.

Column: ijms-27-00674.nxml-Table_1-Gene
Genes (8): SNAI1, JUP, MYC, NT5C3B, PTK7, GATA3, CNP, ICOSLG

Column: ijms-27-00674.nxml-Table_2-Gene
Genes (11): MYC, CNP, SNAI1, ICOSLG, BIRC5, RPS18, JUP, RPLP0, PTK7, NT5C3B, GATA3
